Source: Rummagene, which extracts columns of genes from supplementary tables. Genes are given as human symbols even where the study used another organism, and not in the table's order.

Genes (1611): TERF1, PRKAG1, OPRK1, GAST, ACAP1, RBP4, OAZ1, DLK1, NR1H2, NTRK3, APP, MAP2, OMA1, CHRNA4, HSPA4L, PDHB, HNRNPM, RNF157, TOMM22, ALB, MUS81, CAV1, EEF1G, CTSC, UCP2, CASP2, DNASE1, APOA1, ASIP, EIF3E, CSNK1D, SLC25A46, MLLT10, LEFTY2, MAN2B1, TUBB, POSTN, SNRNP70, COX5A, VTN, BCR, ME1, CLYBL, PGM3, GMEB1, LRRC59, MAP1LC3B, BOC, CPNE6, OCLN, HELQ, PCID2, HMGCR, WAC, ULK1, SRC, GCA, ABCA4, SARDH, MYOD1, PRNP, ORC1, NELL1, ADIPOR2, AR, LEP, GAA, CDKN1A, IFNG, YWHAZ, KL, ETS2, ACR, DIO3, RAB11A, FGL1, KIAA0408, CLPP, SLC34A1, BUB1B, MLH1, BCL2L11, MYOT, SMARCE1, JUNB, DCTN2, MRPS23, SFR1, OPN4, FBXO32, GMNN, CCSER1, GBE1, XRCC3, PYGB, POR, ACTC1, ROGDI, JAK2, CBX3, CNR2, GANC, HSPA1L, NAF1, TRIM55, PDHA1, RBFA, FBXW7, CKM, SFXN3, RRM1, PPARG, PAFAH1B1, KIF3A, HSPA2, PDHX, CHEK1, TNNI3, STAT5A, CYP24A1, CTSK, SELP, VPS35, ENO3, RPS6, BCL2A1, CRH, CSF1, GFM1, DKC1, IGFBP7, BPIFB4, CYB5A, KRT16, EHHADH, CDKN3, PIN1, HMCES, CASP9, AOX1, CARF, IPO5, FERMT3, POLR2A, GNPTAB, F2RL1, BRCA1, EXOC7, TIMM23, S100A8, IL17RA, CEP57L1, CTSB, BAX, NPHP1, MYO6, CASP3, CLN5, GFRA2, CD2, TNNI1, NDUFS6, NDUFB5, SRP14, LOX, PDGFA, HSF1, ADAM10, DCTN1, SORL1, DEK, BECN1, ING1, FBXO41, SRD5A1, CCDC93, DDI2, THBS2, CLTC, NEK1, CRYGD, NDUFA9, ADA, ZNF451, MTUS1, CACYBP, ARHGEF11, BRINP1, DHCR24, SUN2, FGGY, STAG3, CX3CL1, LRP5, KEAP1, ADAM17, CYP19A1, CYP2C9, ENPEP, MAOB, STUB1, PTS, RPS6KB1, SLC5A1, ITPKB, F3, POU5F1, WNT11, CXCR1, AKAP6, NLRP1, MYBPC3, GAPDH, SFRP1, OTUD4, NANS, NOD2, DNAJC11, GSTK1, UBE2C, UBE2D3, KRT25, ESPL1, HLA-E, SLC25A19, PIK3CB, NHEJ1, KCNAB1, FGF23, ALDH3A1, MSH6, ACE, CKB, C3, XPNPEP1, CFL1, GEN1, RASSF5, ARIH2, TNNI2, HSPA9, GLT6D1, CCAR1, RPS3, P2RX3, DNAJB1, GLIPR2, NOTCH1, MAPK8, PRDX5, NDRG2, NUF2, CCNI, GSK3B, SORD, PFKM, CYCS, IL16, GABARAP, COX17, MME, FKBP8, IFITM3, PDIA3, COLEC12, CEBPB, MSRB1, CLSTN2, ID4, CHD7, HDAC1, FADD, B2M, FANCL, SLC35B1, KCNH2, FTO, BAG6, LDB3, NDUFA13, NEB, HYAL3, PAX6, SNCG, F11, PRDX6, CHST14, MMP7, GGCX, PYCARD, BIRC5, CYP2E1, PML, NDEL1, APLNR, SPP1, HUWE1, LTF, PIK3R1, FLT3, TPO, PTGFR, NOX4, EXOSC2, MAD2L1BP, STAT3, RARA, RAD52, GCKR, CNTF, IHH, TNF, FBLN5, TNNT2, CIB1, CAPN1, ABL2, UGT1A10, PDE4DIP, SYBU, ARPC1A, HERC2, ECSIT, FOSL2, TGM2, APOA4, CHCHD3, HOOK1, TTF2, PSMD2, SNCB, PNPLA6, ADCY3, CS, TNS1, SNX6, LRIT1, SLC4A1, AVEN, TNFRSF1A, IDO1, TRAF3, BIN1, HP, RECQL, TP53BP2, XRCC6, PON2, NDUFS8, KRTAP4-3, ACACA, KIF5A, GPX1, SHBG, OPTN, SOD1, CTNNB1, GLB1, APLN, ALKBH1, IL13, FRYL, BCL2, CTNNA1, CASP8, COL4A3, AKT1, KALRN, ICAM1, IL2, NSFL1C, APOE, MAPK14, SESN1, TREX2, APEX1, DARS2, COL2A1, FUCA1, RTEL1, IL10RA, MST1R, NGF, KCNJ8, NDUFB10, IL27, ST13, AIF1, SETX, SHC1, NTRK2, UCHL1, TFB1M, SLC30A5, PGM1, RAD51, PARP1, ERCC5, TIMM44, NR2C2, ME3, UQCRC1, ABCF2, ERBB2, SRR, MYH9, SIRT5, DRD2, EPO, BFSP1, KCNH5, EGF, CCND1, ELK4, MMP3, GIP, TP53, STOM, ADCY1, HOXA4, UBE2D2, LBR, KLB, CAMK4, KANK4, TBC1D5, NUAK1, ALPL, PVALB, CD27, CYP1A2, YAP1, SCAP, SUCLA2, NDUFS3, FLNC, NDUFB9, CCK, MMP12, RFC5, NDUFA5, TERT, PDGFRB, ACD, GABARAPL1, PTGDS, EGFL8, CAMK2G, ACHE, UNG, FRK, CYC1, SPTBN1, SUCLG1, DNAJB2, NDUFS4, KLRB1, MTO1, DHX9, TCOF1, GPT, GSE1, MTOR, ETFA, PTPN11, NDUFV3, CYP7B1, RAN, GHSR, NOTUM, EXOC1, DNMT3A, SMAD1, ARHGEF12, ANKH, LTBP4, NOC4L, RBX1, HSPA5, WWC1, PPP4R1, TERF2IP, SERPINA1, DISC1, CHIT1, AIFM1, CCDC136, RXRA, SFXN1, HKDC1, CUL4A, HSPA14, DNASE1L3, CTLA4, TF, GJB2, SERPINB2, GLIPR1, VDR, CCL2, NFKB1, MBNL1, MRPL41, HNRNPD, ARG1, ICMT, GDF15, TNFAIP3, GYS2, RASSF1, ZNF334, LMCD1, PDGFRA, LUC7L2, BEST1, HSPA12A, SIRT1, GALK1, MAPT, VCAM1, YBX3, NOX1, NGFR, ACTA1, SLC2A1, SOS1, LPL, KRTAP4-9, IL6, CEP63, ITGAL, TOP2B, CSF2, MYBL2, GABARAPL2, RARS2, RPL35A, ADRB2, C4A, ACIN1, MDM2, AGK, TH, DRD1, RNF138, HSPA8, NDUFS7, CPT1B, MAPKAP1, AURKC, NDUFV1, TSPO, CHRNB2, TXN2, CLPX, DNMT3B, IQGAP2, VDAC2, FAS, NEU2, NDUFS1, CALB1, FXN, F8, SLC6A4, CLDN1, LRRK2, IMMT, MAN2B2, ACLY, SIAH1, PON1, RMND5B, GSTA5, ITPR1, ACP1, PINX1, GTF2H2, PC, EXO1, PLAU, YWHAH, SLC25A22, APOB, PSEN2, DYNC1H1, LEPR, CNR1, OGDH, CAV3, CHCHD6, CD79A, RNF216, ODC1, NBEA, EXOC4, YWHAG, CPS1, MKX, BAG5, AGT, NEU1, AMBRA1, MMP17, CDKN1B, LRG1, MMP14, PDE4B, PSME3, SLC17A5, CTSH, EMD, RARG, SUCLG2, TIMM50, PERP, SRGAP2, ARNT, KRAS, PDCD6IP, HCRTR2, GPX3, PRKAR2B, ATP7A, XRCC5, CAT, JUND, RNF19A, TTI1, FH, DNAH8, NDUFA3, ITGAV, XRN2, NFE2L2, EMP1, COL10A1, NDRG1, GALP, IGFBP1, HHEX, RORA, UBE2G1, RHD, HIF1A, PPARA, ABCG1, CXCL2, DNAJC19, ADH7, GNRHR, TERF2, RELA, PTPRJ, GSTO2, PPP1R10, CAV2, JUP, CRYAA, AGTR1, GSTO1, TRIM2, RECQL5, RIPK1, SIRT7, CAD, ADD1, CLOCK, NDUFC1, BAP1, FANCD2, CLRN1, BMPR1B, INSL3, SFRP2, EP300, HMMR, SRGAP3, SERPINC1, COL1A1, F2R, PPIG, FOXL2, IRS1, GBGT1, CSF3, HELLS, SSBP1, MAP3K5, HMGA1, MAP1LC3A, ASS1, CD69, HFE, FASLG, AFG3L2, KANK2, SDHB, MMP10, FANCG, DPYSL3, CLCN5, PDYN, SIGLEC1, DES, TFIP11, CD226, DTNBP1, NDUFA10, ALDH1B1, TRDMT1, VAT1, POLA2, NCK1, TP53BP1, CHCHD7, GSTM4, FRMD4A, FMOD, SH3BP5, AICDA, IL1RN, MFN2, TNFRSF11A, ATF6, PPY, CASR, RPA1, TGFB1, G6PD, DLAT, HTT, TPT1, HCRT, LDHAL6B, STMN2, CXCL12, FLNA, HMGXB4, MTRR, NEU3, CCAR2, UQCRFS1, TRAF3IP2, MAD2L2, CGA, KIT, HTRA1, GFAP, WRN, NDUFB7, MATR3, P2RX7, MKI67, KCNJ5, ERCC1, AURKA, NAGLU, IGF1R, FANCA, GGT1, DCN, SERPINF1, SART1, MMP1, BACH2, ATM, CRP, ERCC4, HP1BP3, SOD3, RAG1, TPP1, BNIPL, MAPK1, AHR, IDE, SLC25A5, KANSL1, REN, GDF3, AURKB, COXFA4, MYBPC1, EGR2, STOML2, CCS, BDNF, ACAT1, POLB, TP53INP1, MSN, S100B, CD4, PRKDC, GJC1, ABI2, YWHAE, MRPL13, TINF2, MTR, CCNH, NONO, SMC2, SPTBN2, NIPSNAP1, WWOX, LIN28A, NDUFA6, PPP1R15A, PRUNE2, GHR, PPP1R1B, EZH2, GADD45A, IL1RAPL2, PCNA, GDF11, GDNF, PRKAA1, EPHX1, BAG3, UGT3A1, TLR1, HADHB, MSRA, NDUFA12, MCM2, FADS1, CASP4, TUBG1, TNKS2, DBP, BANF1, AFP, TGFBR2, HCRTR1, SRD5A2, STK40, SFTPD, RPS6KB2, PRDX4, FANCE, ELANE, SCARB1, CDKN2B, BGLAP, MCM4, CXCR5, CTNNA2, SYCP1, KIFAP3, SLC40A1, COX6C, TNFRSF11B, HPX, GSTM1, CDC37, DMD, NUDT6, ATF4, SLC25A27, MITF, IL17RB, FGF2, KLHL22, SOCS1, ARGLU1, KLHL8, SNCA, CTSS, POLR2L, NDUFA11, BRF1, CAPN2, NOMO1, PINK1, CLN3, MMP8, SST, ADAMTS5, GALNT15, F2, MORF4L2, SPINK5, NCR1, TFRC, NLRP2, CXCR4, CUL3, PIAS3, DHX30, UCP3, S100A9, BIRC6, ADAMTS4, GC, CHRM1, MYH6, GLUD1, IL2RB, APOA5, OXTR, MMP13, UBE2D1, CCSER2, ITGA7, TYR, PRKAB1, BMF, ECM1, CHORDC1, TAF1C, ARRB1, PGK2, TNIK, TNKS, TLR2, COL20A1, SNAP91, UQCRC2, FGF1, EIF2AK3, PTPMT1, CD55, GALNT14, ZIC1, LDLR, VWF, ADH4, CXCR3, BPGM, ESM1, PPP5C, TXN, PPP1R13B, BRCA2, IL33, CHUK, NAGA, GNB1, PECAM1, TUBB2A, CSRNP2, ADD3, NDUFAB1, ADCY10, NDUFB3, NUAK2, RBPJ, COL3A1, CYP17A1, NDUFB1, CTSG, HNF4A, HMOX1, TXNRD2, NDUFV2, IKBKB, PXDN, SCN9A, OGG1, FBN1, GYS1, MB, TNFSF11, ITGA6, NHP2, TLR9, HADHA, UBE2I, HAX1, SERPING1, ERCC3, IL19, ATG5, KLRC1, FERMT1, ANK3, HSF2, F11R, YBX1, PPFIA2, TXK, OXT, IFT20, IL38, SCGN, KCNJ11, CHI3L1, AGRP, IRAK2, CTRL, MICB, APOD, CARD10, ANXA1, LGALS3, MYT1L, AGER, TNFRSF10A, KDR, INSL5, SOX2, ELOVL6, SERPINA7, PRL, DCX, VPS26A, LALBA, GPD1, GSTM3, IL1B, TAF2, NDUFA1, SND1, ST3GAL5, PTRH2, AQP3, CD68, CAPN5, LATS1, COA3, SIRT4, GALT, PTPRC, MAPK3, FUCA2, SCCPDH, MS4A3, SERPINB1, WRAP53, PIK3CG, SLC20A2, NTF3, APPL1, FABP3, PFN1, MYH1, PCK1, CLK1, PRKAG3, BACE1, CP, GOLGA4, MMP21, STK3, FBLN2, FOXO3, VIP, PDGFB, MGST1, DUSP1, RAP1A, PLAT, AGTR2, TTR, SMC4, RBL2, PIAS1, NPPC, HRH4, SNAI2, MCM8, RAG2, AHSG, GSTA3, NDUFA8, KRT14, XPC, PGM2L1, HRH1, MMP2, FBN2, TMPO, CDK5RAP3, CASP7, GNAS, NTRK1, UCP1, MCCC1, NDUFS2, CFH, DDB1, C1QBP, AGTPBP1, GHRH, NPY, EXD2, EEF2, DCAF6, DRD4, TGFBR1, MRPS30, MYOZ1, GLRX3, PNKD, PRDX1, FLVCR1, DHTKD1, LHX4, MPP1, CENPF, SPTAN1, MFGE8, USP11, HLA-A, ANXA5, TIMP3, CD8A, SYNJ2, CNKSR2, MDH2, FOS, EIF2AK1, MPO, TREM2, CORT, SDHA, IKBKG, CBS, HPRT1, TRAK1, IL6R, IGFBP3, CTSZ, TIAM2, NBN, NUP188, ABCB10, HAGH, A2M, DSTN, HSPB2, ENO1, SLC12A3, APC, AKR1C2, IRS2, GFRA1, PARP2, EGFR, SELE, ST6GAL2, ENO2, CISD2, PLOD1, CX3CR1, NPPA, FBP2, HEXB, TPI1, PTK2B, DLD, HSPA1A, PPARGC1A, POLG, HYAL2, ITGAM, TARDBP, ZWILCH, APIP, SLC3A1, PDE5A, PSEN1, TLR4, IL2RG, DNMT1, NDUFA7, PIAS2, ATP6V1A, PYY, TATDN2, STK4, RPS19BP1, F13A1, JAK1, NDUFB4, DNAJC7, TMEM38B, INS, MYH2, POLH, IL7R, ITGB4, OVGP1, RABGAP1, PIK3C3, TOMM40, OPN1LW, BCHE, CCNA2, EGR1, NR3C1, GAL, USP33, GABPB2, SLC25A12, NDUFC2, BBC3, IL15, SCN7A, PTPN1, BLM, EIF3H, GJA4, ATR, RIPK2, TRIM63, ENTPD1, JUN, DIDO1, LMNA, GRB2, SIRT6, MIS18A, SLC2A4, DBH, LRP2, SORBS3, CD40, ACVRL1, LIPE, OTOR, NOS2, AMH, GSTP1, IL18, EDN1, NR3C2, PRDX2, PPT1, F7, MPG, TXNRD3, NCAPD2, ERCC2, HSPBP1, PPM1A, TXNRD1, ADRA2C, ME2, XRCC1, KRTAP4-8, MRPL19, SACK1H, MSTN, CD22, LGALS8, NOL12, AGPAT2, FOSL1, BMP2, CHD3, SLC1A3, PDP1, IGF2, CD40LG, CHRNA7, ZNF91, NOTCH3, ERCC6, VCAN, HSPA12B, GJA1, IFT54, UBE2N, FKBP4, YWHAQ, TRPV1, CAMKK2, BICD1, CHAT, CCR3, FTH1, TNFRSF1B, VCP, TGM1, PTEN, ZMPSTE24, CHAF1A, CDC25C, ITGA9, DDIT3, CD28, SLC25A3, ITGB3, AHCY, AGPS, CST3, MC1R, TIMP1, ASF1A, ZKSCAN5, S100A6, CLU, HTR3A, MANBA, TCAP, NDUFB8, LTA, PHB2, TOP2A, ADORA2A, DNAJA1, PHLPP2, GALC, CTSV, RXRB, IL1A, SMC3, BSCL2, MYO1A, ATP7B, DNAJA3, LGMN, TAGLN, STX18, GRN, NOS3, CPT1A, GLUL, GLYCTK, CTSD, ESD, PREP, CHRM2, CYP1A1, CFLAR, KAT6A, PTH, FLNB, KIF5B, HMOX2, PTGS2, PARK7, PRKCA, AGTRAP, DAPL1, SNTG2, FASN, RAD21, SLC5A11, PGK1, CYBB, SRF, FERMT2, FOSB, FGF7, IL10, SLC2A2, OSR1, FBXO5, ACE2, C1QA, CBX5, IQGAP3, TLR6, SLC2A9, SH2B3, SLC18A3, NCSTN, SOST, SQSTM1, PHEX, MRC2, ACSL3, CRYGB, MORF4L1, TAC3, SYP, EDNRB, ABCB6, ST8SIA3, CYP11B2, PDCD4, GSTZ1, FHL2, ABCB1, SPARCL1, ZNF318, NFYA, PYGL, NAT2, ORC3, CYP3A5, GML, PYGM, GLO1, ADIPOQ, SIRT2, HSD11B1, FKBP5, IGF1, PMP22, SYNE1, HSPA1B, SP7, RPS27A, HSPA4, STK11, OLFM1, TRIM9, ZFP91, COX4I1, REST, GLP1R, PGAM5, NAMPT, TUFM, THRA, PTPN22, YY1, SWAP70, IL17A, PGF, ALPP, ABL1, MSRB2, VEGFA, TFF2, IL33R, PPM1E, ADRB3, GHRL, TMEM106B, MPPED1, NCOR1, HFM1, VIM, NDUFAF2, NCOR2, IBSP, BTG2, ERBB3, MEPE, NDUFA2, CSK, KLK3, CRYAB, SULT2A1, TRIO, ESR1, NDUFB11, VDAC1, FEN1, OXA1L, TRAF1, IL1R1, HAND2, GSTM5, TRAPPC6A, ACTG1, C1QC, SPARC, SLC25A11, API5, SOD2, ATP2A1, FTL, XDH, OPTC, SF3B1, SERPINE1, DIXDC1, IL18R1, ZDHHC6, POT1, MEMO1, KDM1A, SLC27A1, GCLC, GLP2R, NOS1, NEK3, MAP3K8, NOP10, CDKN2A, RAB7A, GJA5, NUP160, KIF3C, GPX4, EHMT1, COQ7, KHNYN, C1QB, DPYSL2, HGF, KLF4, GLRX, UBE2W, IL17F, SETD2, GSTM2, INSR, IL2RA, JAK3, MUTYH, KLRG1, CCDC88A, LBP, SLC1A2, HSPD1, APOH, CDK7, COMT, TFEB, MLKL, CDC6, CNTN5, TKTL2, RBBP4, FGFR1, NLRP3, APAF1, SGCB, DNASE2B, NEK4, SPRTN, PMM2, UXT, CDC5L, LONP2, UTRN, RETN, SHANK3, LMNB1, FOXO1, DUSP6, MYC, CEP170, H6PD, CD36, WWTR1, SERPINB3, IL36R, ANKRD1, CHIA, ABRA, TRAF6, AMPD1, RECQL4, TP73, STIM2, ERAL1, FUT2, HBG2, JMJD8, IL20RA, GSR, LONP1, ZNF365, KRT83, NTS, HTR2A, UBE2J1, TEP1, SLC5A9, GSN, CASZ1, GCDH, TIMP2, TTN, ABCA1, AGL, NDUFB2, POMC, WRNIP1, AKR1B1, IL10RB, SLC25A24, FOXM1, ADRA2B, MXI1, CMA1, NDUFB6, STAT1, CCL5, CD44, FMR1, SLC25A13, RBBP8, APOOL, IL5RA, HSP90AB1, MAOA, ERCC8, MTHFR, FYN, IL17RD, SIRT3, DPP4, LCN2, CDKN2AIP, GZMH, CYP27B1, PRDX3, GSS, GTSE1, CLPTM1L, TAB2, C11orf65, MMP9, DCC, CCDC14, XPA, TFAM, IL12A, AQP4, DEPDC5
Column: mmc3.xlsx-TableS2_Ageing_related_genes_li-Ageing_related_genes_human_ID

Paper: PMC12053710
